Paper: PMC7217258
Gene lists read by software from the paper's tables and supplementary files (Rummagene). Names were converted to human gene symbols, whatever the organism studied; row order is not kept.

Column: media-1.xlsx-Supp_1_-_NAD_gene_list-Unnamed_2
Caption: cADP-ribose formation, nicotinamide methylation/oxidation, and other related functions in transport, binding, redox and regulation (**Supplementary Material 1**)
Genes (70): ACMSD ADPRS AFMID AOX1 ART1 ART3 ART4 ART5 BST1 CD38 CTBP1 HAAO HDDC3 IDO1 IDO2 KMO KYNU NADK NADK2 NADSYN1 NAMPT NAPRT NMNAT1 NMNAT2 NMNAT3 NMRK1 NMRK2 NNMT NNT NOCT NQO1 NQO2 NT5E PARG PARP1 PARP10 PARP11 PARP12 PARP14 PARP15 PARP16 PARP2 PARP3 PARP4 PARP6 PARP9 PNP QPRT SARM1 SIRT1 SIRT2 SIRT3 SIRT4 SIRT5 SIRT6 SIRT7 SLC25A51 SLC25A52 SLC28A1 SLC28A2 SLC28A3 SLC29A1 SLC29A2 SLC29A3 SLC29A4 TDO2 TIPARP TNKS TNKS2 ZC3HAV1

Column: media-1.xlsx-Supp_2_-_Calu-3-gene; media-1.xlsx-Supp_5_-_A549-ACE-2_low_MOI-gene; media-1.xlsx-Supp_6_-_A549_high_MOI-gene; media-1.xlsx-Supp_7_-_A549_ACE-2_high_MOI-gene
Caption: cADP-ribose formation, nicotinamide methylation/oxidation, and other related functions in transport, binding, redox and regulation (**Supplementary Material 1**)
Genes (68): ACMSD ADPRS AFMID AOX1 ART1 ART3 ART4 ART5 BST1 CD38 CTBP1 HAAO HDDC3 IDO1 IDO2 KMO KYNU NADK NADSYN1 NAMPT NMNAT1 NMNAT2 NMNAT3 NMRK1 NMRK2 NNMT NNT NQO1 NQO2 NT5E PARG PARP1 PARP10 PARP11 PARP12 PARP14 PARP15 PARP16 PARP2 PARP3 PARP4 PARP6 PARP8 PARP9 PNP QPRT SARM1 SIRT1 SIRT2 SIRT3 SIRT4 SIRT5 SIRT6 SIRT7 SLC25A51 SLC25A52 SLC28A1 SLC28A2 SLC28A3 SLC29A1 SLC29A2 SLC29A3 SLC29A4 TDO2 TIPARP TNKS TNKS2 ZC3HAV1

Column: media-1.xlsx-Supp_3_-_NHBE-SARS-2-GeneName
Caption: cADP-ribose formation, nicotinamide methylation/oxidation, and other related functions in transport, binding, redox and regulation (**Supplementary Material 1**)
Genes (69): ACMSD ADPRS AFMID AOX1 ART1 ART3 ART4 ART5 BST1 CD38 CTBP1 HAAO HDDC3 IDO1 IDO2 KMO KYNU NADK NADK2 NADSYN1 NAMPT NAPRT NMNAT1 NMNAT2 NMNAT3 NMRK1 NMRK2 NNMT NNT NOCT NQO1 NQO2 NT5E PARG PARP1 PARP10 PARP11 PARP12 PARP14 PARP15 PARP16 PARP2 PARP3 PARP4 PARP6 PARP8 PARP9 PNP QPRT SARM1 SIRT1 SIRT2 SIRT3 SIRT4 SIRT5 SIRT6 SIRT7 SLC25A51 SLC25A52 SLC28A1 SLC28A2 SLC28A3 SLC29A1 SLC29A2 SLC29A3 SLC29A4 TDO2 TIPARP ZC3HAV1

Column: media-1.xlsx-Supp_4_-_A549-SARS-2-GeneName
Caption: cADP-ribose formation, nicotinamide methylation/oxidation, and other related functions in transport, binding, redox and regulation (**Supplementary Material 1**)
Genes (68): ACMSD AFMID AOX1 ART1 ART3 ART4 ART5 BST1 CD38 CTBP1 CTBP2 HAAO IDO1 IDO2 KMO KYNU NADK NADK2 NADSYN1 NAMPT NAPRT NMNAT1 NMNAT2 NMNAT3 NMRK1 NMRK2 NNMT NNT NOCT NQO1 NQO2 NT5E PARG PARP1 PARP10 PARP11 PARP12 PARP14 PARP15 PARP16 PARP2 PARP3 PARP4 PARP6 PARP8 PARP9 PNP QPRT SARM1 SIRT1 SIRT2 SIRT3 SIRT4 SIRT5 SIRT6 SIRT7 SLC25A51 SLC25A52 SLC28A1 SLC28A2 SLC28A3 SLC29A1 SLC29A2 SLC29A3 SLC29A4 TDO2 TIPARP ZC3HAV1

Column: media-1.xlsx-Supp_8_-_Enterocyte_organoid-Gene
Caption: cADP-ribose formation, nicotinamide methylation/oxidation, and other related functions in transport, binding, redox and regulation (**Supplementary Material 1**)
Genes (61): ACMSD ADPRS AFMID AOX1 ART5 BST1 CD38 CTBP1 HAAO HDDC3 IDO1 KMO KYNU NADK NADK2 NAMPT NAPRT NMNAT1 NMNAT2 NMNAT3 NMRK1 NNT NOCT NQO1 NQO2 NT5E PARG PARP1 PARP10 PARP11 PARP12 PARP14 PARP15 PARP16 PARP2 PARP3 PARP4 PARP6 PARP8 PARP9 PNP QPRT SARM1 SIRT1 SIRT2 SIRT3 SIRT4 SIRT5 SIRT6 SIRT7 SLC28A1 SLC28A2 SLC28A3 SLC29A1 SLC29A2 SLC29A3 SLC29A4 TIPARP TNKS TNKS2 ZC3HAV1

Column: media-1.xlsx-Supp_9_-_Ferret_trachea-GeneName
Caption: cADP-ribose formation, nicotinamide methylation/oxidation, and other related functions in transport, binding, redox and regulation (**Supplementary Material 1**)
Genes (61): ACMSD ADPRS AFMID AOX1 ART1 ART3 ART4 ART5 BST1 CTBP1 HAAO HDDC3 IDO1 IDO2 KMO KYNU NADK2 NAMPT NAPRT NMNAT1 NMNAT2 NMNAT3 NMRK1 NNMT NNT NOCT NQO1 NQO2 NT5E PARG PARP1 PARP11 PARP12 PARP14 PARP15 PARP16 PARP2 PARP3 PARP4 PARP6 PARP9 PNP QPRT SARM1 SIRT1 SIRT2 SIRT3 SIRT4 SIRT5 SIRT6 SLC28A1 SLC28A3 SLC29A1 SLC29A2 SLC29A3 SLC29A4 TDO2 TIPARP TNKS TNKS2 ZC3HAV1

Column: media-1.xlsx-Supp_10_-_Deceased_Human_lung-GeneName
Caption: cADP-ribose formation, nicotinamide methylation/oxidation, and other related functions in transport, binding, redox and regulation (**Supplementary Material 1**)
Genes (66): ACMSD ADPRS AFMID AOX1 ART1 ART3 ART4 ART5 BST1 CD38 CTBP1 HAAO HDDC3 IDO1 IDO2 KMO KYNU NADK NADSYN1 NAMPT NMNAT1 NMNAT2 NMNAT3 NMRK1 NMRK2 NNMT NNT NQO1 NQO2 NT5E PARG PARP1 PARP10 PARP11 PARP12 PARP14 PARP15 PARP16 PARP2 PARP3 PARP4 PARP6 PARP8 PARP9 PNP QPRT SARM1 SIRT1 SIRT2 SIRT3 SIRT4 SIRT5 SIRT6 SIRT7 SLC25A51 SLC25A52 SLC28A1 SLC28A2 SLC28A3 SLC29A1 SLC29A2 SLC29A3 SLC29A4 TDO2 TIPARP ZC3HAV1

Column: media-1.xlsx-Supp_11_-_Human_BALF-gene
Caption: cADP-ribose formation, nicotinamide methylation/oxidation, and other related functions in transport, binding, redox and regulation (**Supplementary Material 1**)
Genes (71): ACMSD ADPRH AFMID AOX1 ART1 ART3 ART4 ART5 BST1 CD38 CTBP1 HAAO HDDC3 IDO1 IDO2 KMO KYNU NADK NADK2 NADSYN1 NAMPT NAPRT NMNAT1 NMNAT2 NMNAT3 NMRK1 NMRK2 NNMT NNT NOCT NQO1 NQO2 NT5E PARG PARP1 PARP10 PARP11 PARP12 PARP14 PARP15 PARP16 PARP2 PARP3 PARP4 PARP6 PARP8 PARP9 PNP QPRT SARM1 SIRT1 SIRT2 SIRT3 SIRT4 SIRT5 SIRT6 SIRT7 SLC25A51 SLC25A52 SLC28A1 SLC28A2 SLC28A3 SLC29A1 SLC29A2 SLC29A3 SLC29A4 TDO2 TIPARP TNKS TNKS2 ZC3HAV1

Column: media-1.xlsx-Supp_12_-NAD_synthesis-NAD_Synthesis
Caption: cADP-ribose formation, nicotinamide methylation/oxidation, and other related functions in transport, binding, redox and regulation (**Supplementary Material 1**)
Genes (10): NADK NADK2 NAMPT NAPRT NMNAT1 NMNAT2 NMNAT3 NMRK1 NMRK2 QPRT
